Source: Rummagene, which extracts columns of genes from supplementary tables. Genes are given as human symbols even where the study used another organism, and not in the table's order.

Genes (977): A2M, ABAT, ABCA1, ABCA5, ABHD4, ACHE, ACSS2, ACTA2, ACTB, ACTG2, ACTN1, ACTN4, ACVR2A, ACVR2B, ADA, ADAM11, ADAM12, ADAM15, ADAM19, ADAM22, ADAM9, ADAMTS1, ADAMTS14, ADAMTS15, ADAMTS16, ADAMTS9, ADCYAP1R1, ADGRG6, ADGRL2, ADGRV1, ADM, ADM2, AEBP1, AEN, AFDN, AFF2, AFP, AGPAT2, AGTRAP, AHNAK, AHNAK2, AIFM2, AJUBA, AKAP12, ALCAM, ALDOA, ALKAL2, ALPK2, AMOTL2, ANKRD1, ANKRD52, ANXA1, ANXA11, ANXA2, ANXA3, ANXA5, ANXA6, AP2M1, AP2S1, AP5B1, APC, APLN, APLP2, APOL1, APOL2, APOL6, APOLD1, ARAP3, ARHGAP21, ARHGAP23, ARHGAP26, ARHGAP29, ARHGAP31, ARHGDIA, ARHGDIB, ARHGEF1, ARHGEF6, ARL4C, ARMCX2, ARPC1B, ARPC2, ARRDC3, ARSA, ARSJ, ASPM, ASS1, ASXL3, ATF3, ATF7IP, ATM, ATP1A1, ATP1A2, ATP2B4, ATP8A1, AUTS2, AXL, B2M, B3GAT3, B3GNT2, BAALC, BAK1, BAX, BCAP31, BCAR1, BCAR3, BCAT2, BCL9L, BHLHE22, BHLHE40, BLVRB, BOK, BSG, C11orf24, C12orf75, C14orf132, C1orf21, CACNA1A, CALB1, CALD1, CALR, CAMK1D, CAMK2D, CAP1, CAPN1, CAPN2, CAPNS1, CARD10, CARS1, CAV1, CAV2, CAVIN1, CBFA2T2, CBLB, CBLN2, CBX5, CCDC124, CCDC14, CCDC184, CCDC3, CCDC80, CCKBR, CCL2, CCN1, CCN2, CCND3, CCNG2, CD151, CD24, CD248, CD320, CD34, CD44, CD59, CD63, CD99, CDC42EP1, CDC42EP5, CDCA7L, CDCP1, CDH6, CDKN1A, CDKN2B, CDKN2C, CENPF, CHD7, CHPF, CHRNA3, CHRNB4, CHST3, CKAP4, CLDN1, CLDN6, CLIC1, CLN8, CLSTN2, CLTA, CLU, CNN1, CNN2, CNN3, CNP, CNTN2, CNTNAP1, CNTNAP2, CNTNAP3, COL11A1, COL12A1, COL13A1, COL17A1, COL18A1, COL1A1, COL2A1, COL4A1, COL4A2, COL5A1, COL5A2, COL5A3, COL6A2, COL6A3, COLGALT1, COTL1, CP, CPA4, CPNE4, CPT1A, CRABP1, CREB3L1, CREB5, CRELD2, CRIM1, CRYBG3, CSF1, CSPG4, CSPG5, CSRNP1, CSRNP3, CSRP1, CST3, CTF1, CTSB, CTSC, CX3CL1, CXCL8, CYP1B1, CYP26A1, CYSTM1, DAB2, DACH1, DACH2, DAD1, DAPK3, DBI, DBNDD1, DCC, DCTD, DCX, DDX39B, DIO3, DIPK2A, DISP3, DLL3, DNER, DNM2, DNPEP, DOCK5, DOK5, DPYD, DPYSL3, DRAM1, DSG2, DTNA, DTX3L, DUSP3, DUSP5, DYSF, EBF1, EBF2, EBF3, ECE1, ECM1, EDA2R, EDN1, EDNRA, EDNRB, EFNB2, EGFL7, EGR1, EHD1, EHD2, EHD4, EIF4EBP1, EIF5A, ELAVL2, ELAVL3, ELAVL4, ELK3, ELOVL1, EMILIN2, EMP1, EMP3, ENC1, ENDOD1, ENG, ENO1, EPAS1, EPB41, EPHA2, EPHA3, EPHA5, EPHA7, EPHB4, ERAP1, ETS1, ETV4, F2RL1, FABP3, FADS3, FAM241A, FBLIM1, FBN2, FDXR, FERMT2, FGD4, FHL2, FHL3, FHOD1, FIGN, FILIP1L, FKBP10, FLNA, FLNB, FLNC, FMN1, FMN2, FNDC5, FOSL1, FOSL2, FOXP2, FRMD4A, FRMD6, FRMD8, FSIP2, FST, FTH1, FTL, FURIN, FUT9, FZD10, FZD5, GADD45A, GADD45B, GALNT17, GAP43, GAS2L1, GASK1B, GBP1, GBP3, GDF10, GDF15, GFRA1, GIPC1, GJA1, GLI3, GLIPR1, GLIPR2, GLIS3, GMDS, GNG11, GNG12, GNG2, GPC1, GPR37, GPRIN3, GPX1, GREB1L, GREM2, GRIA4, GRN, GRWD1, GSTO1, GSTP1, GYPC, H1-0, HABP4, HAP1, HBEGF, HDAC7, HECTD3, HEG1, HEXB, HK1, HLA-B, HLA-C, HLA-E, HMGA1, HMGA2, HMGB2, HMOX2, HNRNPA1, HRAS, HSP90B1, HSPA12A, HSPA5, HSPB1, HSPG2, HYOU1, ICAM1, IER3, IER5L, IFFO2, IFI16, IFIT3, IFITM1, IFITM2, IFITM3, IGDCC3, IGFBP2, IGFBP3, IGFBP4, IGFBP5, IKBKE, IL13RA1, IL1RAP, IL27RA, IL32, IL4R, IL6R, INA, INF2, INHBA, INHBB, INSM1, IQGAP2, IRF1, IRS1, IRS2, ISL1, ITGA3, ITGA5, ITGA7, ITGAV, ITGB1, ITGB3, ITGB4, ITGB5, ITPKB, ITPRIP, JUN, JUNB, KALRN, KAT6B, KCNA2, KCNG1, KCNH8, KCNK10, KDR, KIAA1549L, KIAA1671, KIF1C, KIF21A, KIF5C, KIFC3, KIRREL1, KIRREL2, KLF10, KLHDC8A, KLHL24, KLHL35, KMT2A, KNL1, KREMEN1, L1CAM, LAMB1, LAMC1, LAMP1, LASP1, LATS2, LCOR, LDLRAD4, LGALS1, LGALS3, LGALS3BP, LHX9, LIF, LIMA1, LIPH, LITAF, LMNA, LMX1B, LOX, LOXL2, LPCAT2, LRATD2, LRP10, LYPD1, MAF, MAFF, MALT1, MAMDC2, MAN1A1, MAN1B1, MAN2A1, MANF, MAP1LC3C, MAP2K6, MAP6, MAPK10, MAPK8, MARVELD1, MASP1, MBNL3, MCHR1, MCTP1, MDGA1, METRNL, MFAP3L, MGAT4B, MIB1, MICAL2, MICALL1, MID1, MKI67, MLF2, MLLT3, MMP14, MMP19, MMP2, MMP25, MMP9, MOGS, MRC2, MRPL41, MRPL49, MSI2, MSN, MSRB3, MSX2, MT-CO1, MTHFD1L, MVP, MXRA5, MYADM, MYC, MYH9, MYL12A, MYL12B, MYL6, MYL9, MYO1C, MYO9B, MYOF, NAA16, NAALAD2, NAB1, NACC2, NAPB, NBEA, NCAM1, NCAN, NCKAP5, NCLN, NDST3, NDUFAF8, NDUFS5, NECTIN2, NEDD9, NEFM, NEK6, NEK7, NES, NEUROD4, NEUROG2, NFASC, NFATC2, NFE2L1, NFE2L2, NFIA, NFIB, NFKB2, NFKBIA, NHLH1, NIBAN1, NIBAN2, NID1, NIN, NOCT, NOMO1, NOP10, NPPC, NPR3, NPTX2, NQO1, NR2F1, NREP, NRP2, NT5E, NTRK2, NUAK1, NUAK2, OAF, OGFRL1, OGT, OLFML2A, OLFML2B, OLFML3, ONECUT2, OPRK1, OPTN, ORAI1, OSMR, OTOGL, P3H1, P3H2, P3H3, P4HA1, P4HA2, P4HB, PAK3, PALLD, PAPLN, PAPPA, PAPSS2, PARP14, PBRM1, PBX1, PBX3, PBXIP1, PCDH18, PCDH8, PCDHGC3, PCK2, PCLO, PCSK2, PCYT1A, PDE1C, PDGFB, PDIA4, PDIA6, PDLIM1, PDLIM2, PDLIM7, PDP1, PEA15, PFDN1, PFKP, PFN1, PGAP6, PGPEP1, PHF21B, PHIP, PHLDA2, PHLDA3, PHLDB3, PI15, PIEZO1, PIK3CD, PIK3R3, PIM1, PIPOX, PKM, PLA2G3, PLAT, PLAU, PLAUR, PLCD3, PLCH1, PLD3, PLIN3, PLK2, PLOD1, PLOD3, PLS3, PLTP, PLXNA2, PLXNB2, PLXND1, PML, PODXL, POLR2E, PON2, POU2F2, POU4F1, PPIB, PPM1F, PPP1R14B, PRDM8, PRDX1, PREB, PREX1, PREX2, PRKCD, PRKDC, PRNP, PROSER2, PRSS23, PRTFDC1, PSD3, PSMB8, PSMD13, PSMD8, PTN, PTPN13, PTPRE, PTPRJ, PTPRN, PTPRU, PTPRZ1, PTX3, PVR, PWWP3B, PXDC1, QSOX1, RAB13, RAB29, RAB31, RAB32, RAB34, RAB3B, RAC3, RBPMS, RCAN1, RCOR2, REEP2, RELB, RELN, RFTN1, RFX3, RGMB, RGS14, RGS3, RGS4, RGS5, RHBDF1, RHBDF2, RHBDL3, RHOB, RHOC, RHOJ, RIC8A, RIF1, RIN1, RNF181, RNF19A, RNH1, ROBO2, ROBO3, ROR2, RPS27L, RPS6KA4, RPS6KA6, RRAS, RRAS2, RRBP1, RRM2, RSPO1, RSPO2, RSPO3, RSU1, RTKN2, RUNX1, RUNX1T1, RUNX2, S100A10, S100A11, S100A16, S1PR3, SAMD4A, SBNO2, SCARF2, SCG3, SCN3A, SCN8A, SDC1, SDC2, SDC4, SDF4, SEC14L2, SEC24D, SEC61A1, SEC61B, SEL1L3, SEMA3C, SEMA5A, SEMA6A, SEMA6D, SERPINB8, SERPINE1, SERPINH1, SESN2, SESTD1, SETBP1, SFRP2, SFXN3, SH3BGRL3, SH3BP4, SH3D19, SHC1, SHISA2, SHISA4, SHISA5, SIL1, SLC12A4, SLC15A2, SLC15A3, SLC17A6, SLC1A2, SLC1A5, SLC20A2, SLC22A23, SLC26A11, SLC2A1, SLC2A3, SLC2A8, SLC35F1, SLC35F2, SLC35F6, SLC39A1, SLC39A14, SLC39A7, SLC3A2, SLC4A8, SLC52A2, SLC66A3, SLC7A5, SLCO2B1, SLFN5, SLIT1, SMPD1, SNCAIP, SOCS1, SOCS3, SORBS2, SOX11, SOX4, SP100, SPARC, SPARCL1, SPATS2L, SPHK1, SPOCD1, SPP1, SPRED3, SPRY1, SPRY4, SQSTM1, SRGAP3, SRPX2, SRRM4, SSBP4, SST, SSTR2, ST18, ST3GAL2, STAC, STAT3, STC1, STC2, STEAP3, STK10, STK32A, STMN1, STMN2, STX11, STX3, SULF2, SURF4, SVIP, SWAP70, SYDE1, SYNDIG1, SYNE2, SYNGR2, SYNJ2, SYNPO, SYT2, SYT4, TACC1, TAGLN, TAGLN2, TAGLN3, TAP1, TAP2, TAPBP, TCEAL9, TCF12, TCF4, TCIM, TEAD3, TENT5B, TFAP2B, TFDP2, TFE3, TFPI2, TGFB1, TGFB1I1, TGFB2, TGFBI, TGFBR2, THBS1, THBS2, THSD7A, THSD7B, TIAM2, TIGAR, TIMP1, TIMP3, TKT, TLN1, TLR3, TLR4, TMC6, TMED9, TMEM132D, TMEM158, TMEM214, TMEM250, TMEM43, TMEM63B, TMSB4X, TMTC2, TNC, TNFAIP1, TNFAIP3, TNFRSF10B, TNFRSF10D, TNFRSF12A, TNFRSF1A, TNFRSF21, TNFRSF9, TNIK, TNIP1, TOP2A, TOX, TP53I3, TPBGL, TPD52, TPM1, TPM2, TPM3, TPM4, TPST2, TRABD2A, TRAF1, TRIB3, TRIM22, TRIM36, TRIM69, TRIP6, TRMT9B, TSPO, TUBA1C, TUBB2A, TUBB6, TUFT1, TXNDC17, UBASH3B, UBN2, UBTD1, UNC80, UPP1, USP49, VASH2, VASN, VASP, VCL, VGF, VGLL3, VIPR2, VPS25, WARS1, WDR1, WFS1, WLS, WSB1, WSCD1, WTIP, XYLT2, YBX3, YIF1B, ZBTB7B, ZC3H12C, ZCCHC24, ZEB1, ZFP36, ZIC3, ZKSCAN1, ZMAT3, ZNF117, ZNF138, ZNF253, ZNF292, ZNF43, ZNF445, ZNF704, ZNF84, ZNF91, ZYX
Column: mmc2.xlsx-TCF4_Glut-Gene
Caption: ancestry? To address these questions, we have compiled 10 gene sets (Tables 1 and **S1**)  Table S1. List of genes in each gene set used for PRS analysis, related to Table 1, Figures 1, 2, 4, and 5

Genes (971): ABCA12, ABCB5, ABHD5, ABLIM1, ACOT11, ACSF3, ACTBL2, ACYP2, ADAMTS2, ADAMTSL2, ADARB2, ADCYAP1R1, ADGRB2, ADGRB3, ADGRF1, ADGRL3, ADRA1A, ADRA2A, AGAP1, AGTPBP1, AIFM1, AKAP6, ALCAM, ALDH1A3, ALDH1B1, ALDH8A1, ALG12, ALK, ALX3, AMER3, AMPD2, ANKH, ANKRD18B, ANKRD30A, ANKRD46, ANKRD50, ANKRD55, ANKRD7, ANO3, ANO5, ANPEP, AP5S1, APCDD1, APLNR, APOB, APOL2, APP, AQP6, ARC, ARF6, ARHGAP12, ARHGAP36, ARID1B, ARL1, ARL17A, ARL4C, ARMC9, ARSD, ASAP1, ASB6, ASB7, ASS1, ATAD2B, ATE1, ATG13, ATOX1, ATP11B, ATP6V1C1, ATRNL1, B3GALT1, B3GALT5, B3GNT3, BANP, BATF3, BCL2L14, BCOR, BET1, BHMT, BICD1, BIN1, BMPER, BMS1, BOC, BORA, BRD4, BRD7, BRINP3, BRPF1, BTBD3, BUD13, C11orf87, C14orf132, C19orf12, C1QL3, C1QTNF4, C1QTNF7, C1orf87, C1orf94, C5orf15, C5orf34, C6, C6orf118, C7orf33, CABLES1, CACNA2D3, CACNA2D4, CACUL1, CADM1, CALD1, CALML3, CAPN13, CASP12, CAT, CBLB, CCDC182, CCDC190, CCDC33, CCDC34, CCDC71L, CCDC88A, CCND1, CCNH, CCR7, CCSER1, CCSER2, CCT6B, CD180, CD248, CD300E, CD47, CDC42EP3, CDH11, CDH17, CDH5, CDH7, CDH8, CDHR3, CDK5RAP3, CDKN2AIP, CDKN3, CDON, CELA3B, CELF6, CENPW, CEP162, CEP44, CES5A, CETN3, CHCHD3, CHD6, CHGA, CHL1, CHRAC1, CHRM2, CHRM3, CHRNA1, CHRNA9, CHRNB4, CHST12, CHST15, CHST9, CIMIP1, CLINT1, CLMP, CLSTN2, CMKLR1, CMPK2, CMSS1, CNEP1R1, CNKSR3, CNMD, CNNM1, CNTLN, CNTN6, CNTNAP5, COBL, COBLL1, COL1A1, COL1A2, COL22A1, COL5A1, COL6A2, COL6A3, COL6A6, COLQ, COMMD9, COX7A2L, COXFA4, CPB1, CPEB2, CPLX2, CPNE8, CRABP1, CRABP2, CRACD, CREB1, CRIP2, CRISPLD1, CRISPLD2, CRY1, CRYBA2, CRYGS, CSNK1G3, CTDP1, CUX1, CXCR4, CYP26B1, CYRIA, DACH1, DACT1, DAND5, DAOA, DCAF4L2, DCLRE1A, DCN, DCSTAMP, DCTD, DDX18, DDX25, DDX6, DEFB136, DEPDC1, DERL3, DGKB, DHFR2, DHX40, DIO3, DISP3, DKK2, DMAC1, DMRTA2, DNAJB12, DNAJB6, DNAJC1, DNMT3A, DOCK6, DOK2, DOK4, DOK5, DPT, DPYD, DRGX, DTNBP1, DTWD1, DUSP10, DUSP26, DUSP7, E2F1, E2F6, ECRG4, EDN2, EDN3, EDNRA, EFR3A, EGF, EGLN3, EHBP1, EIF2S2, EIF3H, ELAC2, ELAVL4, ELN, EMILIN1, EML4, EML6, EPAS1, EPHB3, ESRRB, ESRRG, ETAA1, ETNK1, ETS1, ETS2, ETV1, EXOSC8, EXTL3, EYA1, FABP5, FABP6, FAM124A, FAM135B, FAM171A1, FAM181B, FAM193A, FAM204A, FAM222A, FAM76B, FAM89A, FAM91A1, FAR2, FASLG, FAT3, FBXL7, FGD2, FGD4, FGF18, FGF23, FGFR2, FGL1, FHIT, FIGN, FMN1, FNDC1, FOXB1, FOXD1, FOXI1, FOXI3, FOXL1, FOXO1, FOXP4, FRAS1, FRMD1, FRMD4B, FRZB, FSCN1, FSHR, FSTL4, FXYD4, FZD1, FZD7, GAB1, GABRP, GADD45A, GAL, GAL3ST1, GALNT2, GAP43, GAPVD1, GAREM1, GARIN4, GATA3, GBE1, GBP4, GCH1, GDAP2, GDF10, GFRA2, GFRA3, GGT7, GHITM, GJA4, GLI2, GLRX3, GLT8D2, GNAI1, GNG8, GOLGA7, GOT2, GPAM, GPC1, GPR12, GPR155, GPR84, GRAMD4, GREM2, GRIA3, GRIA4, GRIK2, GSE1, GYPC, HAAO, HACE1, HADH, HAND1, HAND2, HAS2, HCN4, HDGFL1, HES1, HEYL, HGD, HGF, HHAT, HHIPL2, HIBADH, HPCAL1, HS3ST2, HS3ST3A1, HS3ST5, HS6ST1, HS6ST2, HSD17B3, HSPA4, HTATIP2, HTR1E, HTR2A, ICA1, ICE1, ICOS, ID1, IDH2, IER2, IER5, IFI44, IGFBP4, IGFBP5, IGFBP7, IGLL5, IGSF21, IL10, IL1R1, IMMP2L, INSIG1, IRF2BP2, IRX3, ISL1, ISLR2, ITGB6, ITPR3, JCAD, JDP2, JPH2, JPH3, JUNB, KCNA5, KCNG1, KCNH1, KCNH2, KCNJ18, KCNK9, KCNS3, KCNU1, KCTD12, KCTD15, KCTD16, KCTD7, KDR, KIAA0930, KIAA1614, KICS2, KIF16B, KIF26A, KLF11, KLF13, KLF4, KLF6, KLHL23, KLHL26, KLHL29, KLHL42, KLHL6, KRR1, KRT19, KRT80, L1TD1, LACTB, LAPTM4A, LARS2, LCORL, LCTL, LDAH, LEP, LGALS3, LGALS3BP, LGI1, LHCGR, LIN9, LIPG, LITAF, LMBRD1, LMX1B, LNPK, LRATD1, LRFN2, LRP1B, LRP8, LRRC32, LRRC4C, LRRC55, LRRN1, LRRN2, LSM5, LYST, LYZL1, MAB21L4, MAGI1, MAMDC2, MAP10, MAP1B, MAP1LC3C, MAP3K1, MAP4K4, MAP9, MAPRE2, MARCKS, MAST2, MB, MBL2, MC4R, MCTP2, MDK, MDM4, MED4, MEF2D, MEIOC, MEIS2, MEPE, METRNL, MEX3B, MFAP4, MFN2, MGMT, MID1IP1, MKI67, MLLT11, MMAB, MMD, MMP19, MMP28, MN1, MPC1, MPDZ, MRM1, MROH5, MRPL33, MRPL34, MRPL46, MRPL58, MSX1, MTHFS, MTURN, MUSK, MVK, MYCN, MYH10, MYLK3, MYOD1, MYT1L, N4BP1, NABP1, NACA2, NADK, NAIF1, NANOS1, NCAM1, NCK2, NCKAP5, NCOR2, NCS1, NDFIP1, NDUFB4, NEBL, NECTIN1, NECTIN3, NEK2, NEUROD1, NFIA, NFIB, NGF, NID2, NMNAT3, NOCT, NOS1, NOTUM, NPIPA8, NPL, NPPA, NPPB, NPTX2, NPY, NPY2R, NR1D2, NR2F6, NR5A2, NRBF2, NRCAM, NRSN1, NRXN1, NSG2, NSMAF, NT5C1A, NT5C1B, NTM, NTN3, NTPCR, NUBP1, NUCKS1, NUFIP2, NUP42, ODC1, OGDH, OGFRL1, OPRM1, ORC5, OTOL1, OTOS, OTULINL, OXTR, P2RY6, PAAF1, PABPC4L, PACSIN3, PAMR1, PANK3, PAPSS1, PARP16, PAX3, PCBD1, PCBP4, PCDH18, PCDH9, PCGF1, PCSK1, PDCD6IP, PDE3A, PDGFRA, PDGFRB, PDHA2, PDIA6, PDZD2, PEDS1-UBE2V1, PFKFB3, PGBD5, PGF, PGRMC2, PHLDA1, PHLDB1, PHYHIPL, PIF1, PIK3R1, PITRM1, PKDCC, PKHD1, PKP1, PLA2G4A, PLCD4, PLD5, PLEC, PLET1, PLP1, PLPP3, PLPP4, PLXNA2, PLXNC1, PMEPA1, POM121L12, POMGNT2, POPDC2, PPFIBP1, PPIF, PPP1CB, PPP1R37, PPP1R3B, PPP2R3A, PPP4R1, PRDM1, PRDM8, PRELID3A, PRELP, PREX1, PRL, PRLHR, PRMT6, PROM1, PROX2, PRP4K, PRPF38B, PRPSAP1, PRR16, PRR23E, PRRT4, PRSS38, PRTG, PSD3, PSMC3, PSMG1, PTCH1, PTER, PTGFRN, PTGIR, PTH2R, PTPRM, PTPRO, PTPRR, PTPRU, PXDN, PXYLP1, PYGO1, QKI, QPCT, RAB28, RAB37, RAB3IL1, RAB4A, RAD51AP1, RAPGEF3, RARA, RARB, RASD2, RASEF, RASL11B, RBM17, RBM38, RBM43, RBMS1, RBMXL2, RBPMS, RCOR3, REEP3, REG3G, RET, RFTN1, RGMA, RGPD3, RGS1, RGS17, RGS3, RHCG, RHOB, RHOU, RHPN1, RIC3, RIMBP2, RIN2, RMDN3, RMI1, RMI2, RNF150, RNF19B, RNF34, RPL38, RPL39, RUNX1T1, RXFP2, RXRA, RYBP, SACS, SAMD4A, SATB1, SCAF8, SCARF2, SCGB1A1, SCOC, SCRG1, SDC1, SDK1, SDK2, SEC14L1, SEC16B, SEC61G, SELENOK, SEMA3C, SEMA3D, SEMA3F, SERPINH1, SERTM1, SESN3, SFRP1, SFSWAP, SGIP1, SGO1, SH3BGRL2, SH3PXD2B, SH3RF3, SHANK2, SHD, SHISA3, SHQ1, SIAH3, SIPA1L2, SIX2, SIX5, SLC10A4, SLC13A1, SLC26A7, SLC30A5, SLC31A2, SLC32A1, SLC38A1, SLC39A11, SLC45A4, SLC6A15, SLC6A2, SLC6A20, SLC7A1, SLC7A14, SLC8A1, SLITRK6, SMAD6, SMARCA2, SMARCE1, SMIM20, SMOC2, SMYD2, SNAI2, SNRK, SNRNP35, SNTB1, SORCS1, SORCS3, SORL1, SOX11, SOX14, SOX9, SPARC, SPATA31D1, SPEG, SPMIP3, SPRED2, SPTSSA, SQOR, SRC, SRD5A3, SREK1, SRFBP1, SRP9, SRRM1, SRSF6, SS18, SSUH2, ST6GAL2, STAT1, STC2, STIM2, STK24, STK31, STMN2, STRA8, STT3B, STX18, SULF2, SVIL, SVOPL, SYF2, SYNPO, SYPL1, SYT16, SYT4, SYT8, TAC3, TANK, TAS1R2, TBC1D2, TBC1D21, TBK1, TBX3, TCF4, TCF7, TDRKH, TECRL, TENM4, TENT5C, TEX101, TEX44, TFCP2L1, TGFBI, TGFBR2, TGM2, THUMPD2, THY1, TIMM22, TIMP2, TLE1, TLE3, TLE4, TLK2, TLR4, TMCO5A, TMEM100, TMEM101, TMEM106B, TMEM106C, TMEM11, TMEM130, TMEM132C, TMEM132E, TMEM144, TMEM18, TMEM209, TMEM229A, TMEM250, TMEM38B, TMEM64, TMPRSS5, TMT1A, TMX1, TNFRSF19, TNFSF18, TNNT2, TNP1, TNS3, TOB1, TOM1L1, TOP1, TPM1, TREH, TRHDE, TRIB2, TRIM2, TRIM29, TRIM36, TRIM59, TRPS1, TSHZ2, TSHZ3, TSKU, TSN, TSPAN12, TSPAN18, TSPAN8, TTC8, TUBA3E, TWF2, TXNRD1, UACA, UBE2E2, UBE2F, UBIAD1, UGT3A1, ULK1, UNC5CL, URB2, URI1, USH2A, USP1, USP25, USP3, USP31, USP46, UTP18, UTRN, VASN, VAV3, VIP, VIPR2, VPS13C, VSTM2A, VSTM2L, VWA5B2, WDR26, WIPF3, WIPI2, WNK2, WNT10A, WNT11, WNT5A, XKR9, XPR1, XRCC2, XYLT1, ZBTB18, ZBTB40, ZBTB7C, ZBTB8B, ZC3H11D, ZC3H12C, ZDHHC7, ZFAT, ZFHX3, ZFP36L2, ZFP64, ZFR, ZFR2, ZHX2, ZNF281, ZNF395, ZNF397, ZNF438, ZNF449, ZNF469, ZNF491, ZNF536, ZNF596, ZNF608, ZNF621, ZNF703, ZNF704, ZNF717, ZNF91, ZP4, ZPLD1
Column: mmc2.xlsx-TCF4_ChIP-symbol
Caption: ancestry? To address these questions, we have compiled 10 gene sets (Tables 1 and **S1**)  Table S1. List of genes in each gene set used for PRS analysis, related to Table 1, Figures 1, 2, 4, and 5

Genes (1133): ABCC9, ABCG4, ABHD13, ABHD17A, ABHD2, ABHD5, ABHD6, ABI3BP, ABTB1, ACSL6, ACTN2, ACVR1, ACVR1C, ADAM15, ADAM23, ADCY1, ADCY2, ADCY9, ADGRB3, ADO, ADRB1, AFM, AGGF1, AGO1, AGO4, AGPAT3, AHCYL1, AHCYL2, AHNAK2, AHR, AIDA, AIFM2, AJUBA, AKT2, ALDH1A2, ALPK3, AMMECR1, ANGPTL2, ANKRD12, ANKRD13A, ANKRD28, ANKRD33B, ANKRD44, ANKRD52, ANO4, ANO8, ANXA7, AP1G1, AP1S3, AP3S1, APLN, APPL2, AQP2, ARB2A, ARF6, ARHGAP31, ARHGAP42, ARHGAP44, ARHGAP5, ARHGEF18, ARHGEF7, ARID4B, ARK2N, ARMC1, ASH1L, ASPH, ASPNAT, ATG14, ATG7, ATOH8, ATOX1, ATP10A, ATP11A, ATP11B, ATP1B1, ATP2B2, ATPAF1, ATXN1, ATXN1L, AURKA, AXIN1, AZIN1, B3GALNT2, B3GALT2, B4GALT5, BACH1, BACH2, BAG4, BAIAP2L1, BAZ1A, BAZ2A, BBX, BCAP31, BCL11A, BCL11B, BCL2L11, BCL2L13, BCOR, BCORL1, BDP1, BEND3, BEND6, BICRAL, BLOC1S5, BLTP3A, BMP7, BNIP2, BPIFA2, BRD1, BRWD3, BSN, BTAF1, C11orf87, C1GALT1, C1QTNF3, C21orf91, C2CD2, C2CD4C, C2orf68, C6orf47, CA7, CABLES2, CACFD1, CACNA1C, CACNA1D, CACNA1G, CACNA1H, CACNA1I, CACNB2, CADM2, CADPS, CADPS2, CALCOCO1, CALM3, CALN1, CAMK2A, CAMKK2, CAPN2, CBFA2T2, CBY3, CCDC167, CCDC47, CCDC85C, CCNG2, CCNY, CCT6A, CCZ1, CCZ1B, CD2AP, CD69, CD83, CDC37L1, CDC42, CDC42BPA, CDC42EP2, CDCA7L, CDH12, CDH20, CDH8, CDK19, CDK6, CEACAM19, CELF2, CEND1, CEP128, CEP63, CEP85L, CERK, CFAP61, CFL2, CHD1, CHD7, CHD9, CHGA, CHM, CHORDC1, CHST10, CHST9, CILK1, CISD1, CLASP2, CLDN11, CLDN22, CLEC16A, CNEP1R1, CNN2, CNOT6L, CNST, CNTN3, COCH, COL19A1, COL24A1, COL5A1, COPS2, CPD, CPEB3, CPNE8, CPSF6, CREB5, CRKL, CSDC2, CSE1L, CSMD1, CSMD3, CSNK1G3, CSTF2T, CTBP1, CTDSP2, CTDSPL, CTRC, CTSF, CTTNBP2, CTTNBP2NL, CUL3, CUL4A, CUX1, CXADR, CXCL12, CYB5R4, CYYR1, DAB2IP, DAG1, DBN1, DCAF8, DCBLD2, DCDC2, DCLK1, DCLK2, DCP1A, DCP2, DDX3X, DENND11, DENND1A, DENND1B, DENND4B, DESI1, DESI2, DEXI, DFFB, DGKG, DHX40, DIP2C, DIPK2A, DIRAS1, DIRAS2, DLGAP1, DMRT2, DMRT3, DMXL1, DNAJB1, DNAJB12, DNAJB5, DNAJC4, DNAL1, DOK6, DPYD, DR1, DRC12, DSP, DSTYK, DTNA, DTX2, DUS2, DUSP10, DUSP4, DUSP5, DUSP8, DVL2, DYDC1, E2F6, E2F7, EDIL3, EFCAB14, EFEMP2, EFHC2, EFNA2, EFNA3, EFNB2, EFR3A, EGR2, EHBP1L1, EIF2S3, EIF4G2, ELAVL3, ELFN2, ELMOD2, ELOVL1, ELOVL2, EMCN, EML3, EML6, EMSY, EN2, ENHO, ENTPD7, EPC2, EPHA5, EPHA7, EPHA8, EPHB3, EPS8, ERBB4, ERBIN, ERG, ESRRA, ESRRG, ETFB, EZH2, FAM117B, FAM135B, FAM167A, FAM20C, FAM221B, FAM222B, FAM76B, FAM78A, FAM81A, FAT3, FBN2, FBXL17, FBXL7, FBXO32, FBXO33, FBXW7, FGB, FGD4, FGF11, FGF9, FHIP2B, FHL3, FKBP1A, FKBP4, FLVCR2, FMNL2, FNBP1L, FNDC5, FNIP1, FOXK1, FOXN3, FOXP2, FOXP4, FRMD6, FRS2, FRY, FSTL1, FURIN, FUT9, FXYD6, FZD3, GABBR2, GABRA1, GALNT1, GAN, GAREM1, GBP3, GCA, GDAP2, GFPT1, GIGYF1, GIT2, GJC1, GK5, GLCE, GLIS2, GLRX3, GLS, GM2A, GNA13, GNAT1, GOLGA3, GORASP2, GPAM, GPATCH8, GPCPD1, GPD2, GPR137B, GPR158, GPR180, GPR26, GPR85, GPR88, GPRC5A, GPX7, GRAMD2B, GRAMD4, GREB1, GREM2, GRIA1, GRIA4, GRIN2A, GRIP1, GRK6, GRM2, GRM5, GSK3B, GTPBP10, GUCY1A2, GULP1, GXYLT1, H3-3B, HAND1, HAPLN2, HAS3, HCFC2, HCN2, HCRT, HDX, HEG1, HERC3, HERPUD2, HEY2, HIC1, HIP1R, HIPK2, HK3, HLA-DQA1, HLF, HLTF, HMGCLL1, HMGN3, HNRNPA3, HNRNPDL, HNRNPU, HOXC4, HOXC8, HOXD10, HTR2C, HTT, HYCC2, HYPK, IBTK, ICMT, IDE, IDH1, IFT20, IFT56, IGFBP5, IGLON5, IKZF1, IKZF4, IMPA2, IMPACT, INAFM1, ING2, INPP5A, INSL5, INTS2, IQSEC1, IRS2, ISM2, ITGA5, ITGA9, ITPRID2, JADE1, JADE2, JDP2, JMY, JPH2, KANK4, KAT2B, KAT5, KCNA1, KCNA2, KCNB2, KCNC1, KCND1, KCND2, KCNH1, KCNJ3, KCNMB2, KCTD12, KDELR3, KDM1A, KDM4A, KDM5B, KDM7A, KHDC4, KIAA1671, KIF3B, KISS1, KIT, KLF11, KLF12, KLF15, KLF2, KLF4, KLHL10, KLHL17, KLHL28, KLHL3, KMT2A, KPNA1, KRT72, L3MBTL4, LAPTM4B, LATS2, LBH, LBX1, LCP2, LDLRAD4, LEMD2, LEMD3, LEPROT, LGI3, LHFPL2, LIFR, LIMCH1, LMBR1L, LMTK2, LONRF3, LRATD1, LRCH1, LRP12, LRP6, LRRC10B, LRRC20, LRRC4, LRRN3, LRRTM4, LURAP1L, LUZP1, LUZP2, LVRN, MAF, MAFK, MAML1, MAN2A1, MAP2K4, MAP3K1, MAP3K13, MAP3K14, MAP3K2, MAP3K20, MAP4K2, MAPK10, MAPK1IP1L, MAPKAPK2, MARK1, MARK3, MASP1, MAST4, MAX, MBD2, MBD6, MBNL2, MBOAT2, MBTPS2, MCOLN3, MCTS1, MED1, MED14, MED27, MEF2A, MEGF11, MEGF9, METTL9, MGAT5B, MGLL, MGRN1, MIA3, MID2, MIER3, MIMS2, MINAR1, MITF, MKRN2, MLC1, MLXIP, MOB4, MOSMO, MPP1, MRGBP, MS4A2, MSANTD2, MSI1, MSRB3, MTDH, MTF1, MTFR1, MTMR4, MTSS1, MTUS2, MXD1, MXRA7, MYBPC3, MYO1B, MYO1C, MYO1D, MYO1F, NAA15, NAA25, NAB2, NABP1, NACC2, NATD1, NBEA, NBEAL2, NCK1, NCKAP5, NCLN, NCOA1, NCOA2, NCOA3, NDST1, NECAB3, NECAP1, NECTIN1, NEFH, NEFL, NETO1, NEUROD1, NEUROD2, NEUROD4, NF1, NFASC, NFATC1, NFIA, NFIB, NFIX, NFYB, NFYC, NHERF2, NINL, NIPA1, NIPBL, NKAIN1, NKAPD1, NKPD1, NLGN4X, NLGN4Y, NOTCH1, NOVA1, NPC1, NR3C1, NREP, NRG2, NRG3, NRP1, NRXN1, NRXN3, NSF, NSG1, NSUN4, NT5DC2, NTAQ1, NUBPL, NUCKS1, NUDCD3, NXT2, OPCML, OPRPN, OSBP2, OSBPL3, OSBPL8, OSER1, OSGEP, OSTM1, OTUD7B, OXR1, OXSR1, PABPC4L, PAFAH1B2, PAIP1, PALM2AKAP2, PANX2, PAQR3, PAQR7, PARD3, PARP8, PAXBP1, PCDH9, PCGF5, PCMTD1, PDCD6, PDCD6IP, PDCL, PDE10A, PDE1B, PDE4A, PDE4D, PDE7A, PDGFRA, PDLIM3, PDS5A, PDZD2, PEX3, PFKFB4, PGM2, PGP, PHACTR4, PHC3, PHF20, PHF3, PHIP, PHLDB2, PHLPP2, PHTF2, PIAS2, PIK3R3, PIP4K2C, PIP4P2, PIP5KL1, PITPNA, PITPNM2, PKDCC, PKN2, PLA2G15, PLCB1, PLEKHA5, PLEKHA8, PLEKHB2, PLEKHG3, PLEKHO2, PLK2, PLXNA2, PLXNA3, PLXNB2, PMEPA1, PNKD, POLR2C, PPARGC1A, PPARGC1B, PPCS, PPM1E, PPP1CB, PPP1R14B, PPP1R16B, PPP1R7, PPP1R9A, PPP2R5C, PPP4R3A, PPP5C, PPP6R2, PRADC1, PRDM1, PRDM16, PRKAA1, PRKAB1, PRKAB2, PRKAG2, PRKAR2B, PRKD3, PRR16, PRRT4, PRTG, PTBP1, PTGES2, PTGFRN, PTN, PTP4A3, PTPN14, PTPN2, PTPN5, PTPRD, PURA, PURB, PXN, QKI, QSER1, RAB11A, RAB11B, RAB35, RAB8A, RAB9A, RAC1, RAD52, RALBP1, RANBP2, RANBP9, RAP2C, RAPGEF5, RAPH1, RASGRF1, RASIP1, RASSF8, RAVER2, RBBP6, RBM12, RBM24, RBM27, RBM41, RBMS3, RCAN2, RCC1, RCN3, RCOR2, RELL1, RELL2, REPIN1, RETREG3, REXO1, RFTN1, RGMB, RGS6, RGS7BP, RHOBTB1, RIC1, RIC8B, RICTOR, RIMKLA, RIMKLB, RIMS3, RIMS4, RMND5A, RNASE6, RNF10, RNF138, RNF141, RNF150, RNF152, RNF157, RNF180, RNF39, RNF4, RNF6, RORA, RPGRIP1L, RPL15, RPL28, RRAGD, RREB1, RRM2B, RSBN1, RSKR, RWDD4, RYR2, RYR3, SAR1B, SASH3, SATB2, SBK1, SBNO1, SCAF11, SCN1A, SCN1B, SCN2A, SCRT1, SCRT2, SDR39U1, SEC31B, SECISBP2L, SELENOT, SEMA3B, SEMA4D, SERBP1, SERINC5, SERP1, SERPINA3, SESTD1, SETD1B, SETD7, SEZ6L2, SFMBT2, SFXN5, SGCG, SGK1, SGO1, SGPL1, SGTB, SH3BP5, SH3PXD2B, SHANK2, SHC3, SHISA9, SHISAL1, SHOX, SHROOM2, SIK1, SIK2, SIPA1L2, SIPA1L3, SKI, SLC12A2, SLC12A5, SLC12A6, SLC16A6, SLC17A6, SLC19A2, SLC1A5, SLC22A23, SLC24A2, SLC24A3, SLC25A5, SLC30A4, SLC35A1, SLC35A4, SLC35E2B, SLC39A13, SLC43A2, SLC44A1, SLC45A3, SLC46A3, SLC4A7, SLC5A7, SLC6A1, SLC6A15, SLC6A17, SLC6A6, SLC6A8, SLC6A9, SLC8A1, SLMAP, SLX4, SMARCA5, SMC1A, SMC6, SMCP, SMURF1, SNAP91, SNAPC1, SNN, SNRK, SNX25, SNX27, SOCS6, SORL1, SOX11, SOX6, SP1, SPATA13, SPATA16, SPATS2, SPHK2, SPOCK2, SPRY3, SPTB, SPTBN4, SPTLC1, SPTLC2, SPTY2D1, SRC, SRGAP3, SRPK2, SRPRA, SRSF6, SS18, SSBP3, SSR1, SSX2IP, ST13, ST18, ST3GAL3, ST6GAL2, STAC, STAC2, STK11, STK3, STK35, STK38, STK38L, STK40, STRBP, STRN, STX17, STX1B, STXBP5L, STYX, SUB1, SULF1, SUSD3, SUZ12, SV2A, SWT1, SYN2, SYN3, SYNCRIP, SYNDIG1, SYNJ1, SYT1, SZRD1, TAB3, TADA2B, TAF15, TAF7L, TAFA5, TARDBP, TBC1D1, TBC1D12, TBCE, TBL1XR1, TBX15, TBX3, TCF12, TCF3, TCF4, TDRD7, TEAD1, TECPR2, TEF, TENT4A, TET3, TEX44, TFAP2A, TFAP2C, TGFA, THNSL1, THRB, TJP1, TLCD4, TMC7, TMED5, TMED6, TMEM125, TMEM132B, TMEM135, TMEM170B, TMEM184A, TMEM218, TMEM229B, TMEM33, TMEM50B, TMEM87B, TMF1, TMPO, TMSB15B, TMX1, TNFAIP1, TNRC6B, TNXB, TOP1, TOR1B, TOX3, TP63, TPCN1, TRAF3, TRAM2, TRIM23, TRIM3, TRIM33, TRIM36, TRIM67, TRMT2B, TRMT6, TRMT9B, TRPC3, TRPS1, TSC22D2, TSLIG3A, TSN, TSNAX, TSPAN33, TSSK6, TTC28, TTC9, TULP4, TUT1, TWIST1, UBE2G1, UBE2G2, UBE2H, UBE2K, UBE2W, UBE2Z, UBE3C, UBN2, UBTD2, UBXN4, UGP2, ULK2, UNC79, URB2, USF2, USP28, USP30, USP36, USP38, USP45, USP46, VARS1, VASH2, VAX1, VKORC1, VMA21, VPS36, VPS37A, VWA5B2, WBP1L, WIF1, WNT7A, WSB1, WWC1, WWP2, XPO4, XRN1, XRRA1, YBX1, YBX3, YIPF6, YTHDC1, YTHDF3, ZBTB18, ZBTB21, ZBTB34, ZBTB38, ZBTB4, ZBTB44, ZBTB47, ZBTB7A, ZBTB7B, ZC3H12C, ZC3H3, ZC3H6, ZCCHC2, ZDHHC1, ZDHHC21, ZDHHC3, ZDHHC5, ZEB2, ZFP36L2, ZFPM2, ZFYVE16, ZMAT4, ZMYM2, ZMYM5, ZMYND11, ZNF148, ZNF217, ZNF280C, ZNF326, ZNF385A, ZNF385B, ZNF385D, ZNF449, ZNF512, ZNF516, ZNF619, ZNF652, ZNF654, ZNF710, ZNF76, ZNF770, ZNHIT6, ZZEF1
Column: mmc2.xlsx-MIR_all_target-Target_gene
Caption: ancestry? To address these questions, we have compiled 10 gene sets (Tables 1 and **S1**)  Table S1. List of genes in each gene set used for PRS analysis, related to Table 1, Figures 1, 2, 4, and 5

Paper: PMC8283158 (part 4 of 4)
